Gene lists read by software from the paper's tables and supplementary files (Rummagene). Names were converted to human gene symbols, whatever the organism studied; row order is not kept.

Genes (168): DNAJB6, CHRND, EYA4, DHTKD1, ALDH3A2, ITPR1, DSG2, FBLN5, DTNA, ACVR1, AGRN, COLQ, COL6A1, AARS1, AHNAK, CRPPA, KCNH2, KLHL40, JPH2, ABHD5, GJB1, CFL2, KCNE3, HSPB1, DMPK, GMPPB, DCTN1, KIF1B, BSCL2, GLE1, DYSF, CACNB2, BEAN1, CHRNA1, CASQ2, FKTN, KCNA5, KARS1, ALS2, DPAGT1, GAN, KCNE1, ETFA, ANK2, HARS1, ACTN2, ACTA1, CACNB4, GYG1, GATAD1, CAPN3, GDAP1, ISCU, ATL1, ERBB3, DPM2, BIN1, ATP7A, GJB3, COX15, ANG, CRYAB, DNM2, ANKRD1, ATM, CTDP1, CHAT, FHL1, IGHMBP2, KCNC3, ETFB, DSC2, AIFM1, DOCK3, EGR2, ILK, DNAJB2, HCN4, HK1, ARSA, ARX, FLNC, HSPB3, DOK7, DSP, ANO10, ASAH1, ANO5, CHRNB1, ACADVL, KIF1A, KCNJ2, ITGA7, HINT1, JUP, AR, ABCD1, AGL, FGFR2, ABHD12, CNTN1, CACNA1S, GYS1, CNBP, GJA5, GNE, APOA1, CSRP3, ARHGEF10, FUS, KLHL41, APTX, DMD, COL6A3, DES, GBE1, KCNQ1, KCNE2, HSPG2, ATP2A1, RETREG1, AFG3L2, CACNA1A, FLNA, ACTC1, BAG3, FXN, FGD4, CACNA1C, KCNJ12, CCT5, COL6A2, ATP2B3, CPT2, AP5Z1, CPT1B, CLCN1, DCX, FIG4, ABCC9, DNMT1, ENO3, CHRNE, FGF14, COQ8A, GAA, HSPD1, HOXD10, FA2H, EMD, IFRD1, WASHC5, GFPT1, INF2, CAV3, DYNC1H1, GPD1L, DAG1, CHRNG, ETFDH, CYP7B1, KCNA1, KBTBD13, ELP1, HSPB8, B3GALNT2, KCNJ18, FKRP
Column: 41525_2017_6_MOESM1_ESM.docx-3-Table_e4_Genes_included_in_the_PathWest_Neuromuscular_Gene_Panel
Caption: diagnostic outcomes for a cohort of 56 patients with childhood-onset muscle diseases (Supplementary Table e**1**)  Supplementary Information

Genes (172): SPTLC2, VCL, REEP1, TCAP, MRPL3, YARS1, TNNT3, STIM1, SPTLC1, TPM3, MUSK, SIL1, PHYH, TMPO, LAMA4, VMA21, TFG, RAPSN, NTRK1, LDHA, LAMP2, TTPA, SGCE, SYNE1, POLG, LMOD3, PIP5K1C, POLG2, SMN1, PLEC, MATR3, SDHA, TARDBP, PGM1, MYH8, MPZ, OPA1, LARGE1, CAVIN4, WNK1, PRKAG2, PHKA1, SLC33A1, SELENON, PFKM, MYBPC1, SETX, PMP22, TNNI3, PFN1, TIA1, SOX10, MTTP, MSTN, SLC1A3, MYPN, SPTBN2, MTM1, MYL3, MYBPC3, VAPB, SPAST, LITAF, KIF5A, NDUFAF1, LPIN1, PGK1, SH3TC2, POMT1, MYL2, RELN, PRPS1, SYNE2, SBF2, PHOX2A, TPM2, PKP2, L1CAM, POMGNT1, TMEM43, KLHL9, NEFL, KIF21A, NEXN, TUBB3, TOR1A, RYR2, NPPA, MYLK2, PEX7, TGFB3, LRSAM1, UTRN, PNPLA2, LMNA, SLC22A5, SCN4A, TNNI2, CAVIN1, SGCB, RYR1, NDRG1, SACS, TPM1, TUBA1A, NIPA1, MYH6, PGAM2, VCP, TNPO3, MEGF10, ZFYVE26, TNNC1, SCN5A, MYH3, MYOT, SGCA, MTMR2, SPG21, SOD1, PSEN1, MED25, PRKCG, PLN, LDB3, MYOZ2, SMCHD1, SLC12A6, SPG7, PAFAH1B1, PNPLA6, PRRT2, TDP1, RAB7A, PLP1, RBM20, LAMA2, VRK1, SLC25A20, SGCG, MRE11, PDK3, LAMB2, NGF, ZFYVE27, PSEN2, TRPV4, PLEKHG5, UBA1, TTN, NOTCH3, SPART, PABPN1, NEB, SLC25A4, TNNT1, MYH7, POMT2, MFN2, RRM2B, SEPTIN9, TNNT2, TK2, TTBK2, PYGM, PRX, TTR, TRIM32, SUCLA2, MYH2, SPG11, SGCD
Column: 41525_2017_6_MOESM1_ESM.docx-3-Table_e4_Genes_included_in_the_PathWest_Neuromuscular_Gene_Panel_3
Caption: diagnostic outcomes for a cohort of 56 patients with childhood-onset muscle diseases (Supplementary Table e**1**)  Supplementary Information

Paper: PMC5677979
